Source: Rummagene, which extracts columns of genes from supplementary tables. Genes are given as human symbols even where the study used another organism, and not in the table's order.

Genes (7): LY75 CXCR3 CXCR4 CD8A PTPRC CD27 CD19
Column: 41598_2026_62864_MOESM2_ESM.docx-0-Antibody

Paper: PMC13686934
